Source: Rummagene, which extracts columns of genes from supplementary tables. Genes are given as human symbols even where the study used another organism, and not in the table's order.

Genes (10): ALDOA ALDOC DERA G6PD HMOX1 NQO1 PGLS RPE TKT YES1
Column: v1.xml-Table_1-Ensembl

Genes (11): ALDOA ALDOC DERA G6PD HMOX1 NQO1 PGLS PRDX6 RPE TKT YES1
Column: v1.xml-Table_1-Gene_Symbol

Paper: PMC7439780
